Paper: PMC11759492
Source: Rummagene, which extracts columns of genes from supplementary tables. Genes are given as human symbols even where the study used another organism, and not in the table's order.

Column: 44325_2024_35_MOESM1_ESM.xlsx-ventricular_genes-SYMBOL
Genes (450): GABRE, C3orf70, FYB2, STIM1, SCN4B, EPDR1, TTC16, N4BP3, CCDC197, MBOAT2, B3GNT8, SYPL2, NLGN1, SGO1, PRR7, STK39, SLC25A30, ISG15, TMEM116, ZMAT4, CASP4, TRIB2, GIMAP8, PHACTR1, CARD18, KIDINS220, VTN, GPNMB, TRIM47, DOCK5, MAN1C1, GRAMD1B, IL1RAP, MTHFD2, FGF16, SLC35F1, MAP3K5, TRIM72, MIXL1, LPCAT4, ECT2L, PTPRM, SPX, ADAMTS6, TUBA3D, SLC30A2, SMYD2, TMEM52, TMEM65, MEIS2, SH3TC1, CASP5, CPVL, THBS1, LOXL1, LPCAT3, GALNT14, BEST2, CDC42EP4, GALNT16, SLC5A1, GBX1, ADRA1A, MYADML2, LRRC3, BCKDHB, MMP23B, FAM13C, FRK, LPAR5, COX17, EDA2R, FHL2, KY, NXPH4, KIF26B, NRG2, NCEH1, B3GNT7, PANX1, PLPP5, TNFAIP8, SEMA3D, IZUMO4, HEY2, PLCL1, POSTN, REP15, INPP4B, LPL, C1QTNF4, IRX4, SMCO1, DNAAF3, PPP1R1C, ABCA1, PHETA1, EPHB1, ZHX2, INHBB, KCNJ2, BSG, CES2, IRX5, LTF, KLF5, MYOF, ASB14, GALNTL6, SLC25A34, ADAM28, KLF7, NANOS1, ETS1, CRIP3, MPPED2, KCNIP3, GUCY1B1, PLPPR4, TUBA3E, CD1D, RELL1, XPR1, SYNPO2, PTPRJ, RXRG, SLC25A18, APOA1, SLC47A1, CGNL1, HSPB6, CTTN, TCERG1L, PLCXD2, CDH6, CYB5A, DNAJB1, GRID1, CHN1, STARD7, EMB, PDE4A, SGIP1, PWWP3B, FAM43A, GNMT, ST8SIA2, ZNF682, SCGB3A2, PCP2, ADAM12, SPINK1, LDLRAP1, PTPN14, TIGD3, ZNF385D, TENM2, ANKRD2, DPYSL4, PACRG, FAM180A, MASP1, SERTM1, FAM107A, TOX, H1-2, MELTF, DISC1, PARP12, CLIC4, LPCAT2, ASIP, OLFM3, C5orf46, ACE2, CASP1, BMPR1B, LBH, F3, KCNT1, PRRT4, SLC35D1, DERL1, CXorf38, TDRD1, RASSF9, RAPSN, COL1A1, GLDN, CPTP, ARRB2, CTXND1, QRFPR, SELENOP, EDIL3, GMNC, LIN9, IER5L, STC1, GADL1, ART1, TNFRSF11B, ANKRD28, DUSP5, CSRP2, PAIP2B, DCLK1, SNAP91, AZGP1, PRODH, HS3ST5, HK2, VSIR, CPN2, CRIM1, MZT2A, MYL3, SPTBN1, TMEM38A, HAND1, NGF, CCDC85A, SLC52A3, CD58, PITX3, SLC1A2, IL17RD, H2BC21, ITPKA, SSR3, NPNT, TIMM8B, PRMT2IP, MYH7, ZCCHC18, MOGAT1, COLEC10, PCDH7, DYNC2I2, AQP7, SLC22A7, P2RY6, ACKR3, CARD16, LMO1, BIN1, HMOX2, CEACAM19, SOX9, LRP1, GRM8, STX11, NPTX2, LAPTM4A, LHFPL6, NKX3-1, LRATD1, DIAPH1, SOCS2, UGCG, PDE11A, KCNK6, PTPN3, PTGER3, ZNF804A, CDHR3, C1orf116, NDRG4, DIPK1C, MMP2, ANKRD34C, SMIM22, NUDT19, NFU1, PHLDB2, FLNC, S100A10, TMC6, WDFY2, VPS8, INSRR, SLC36A2, ASB18, SELENOS, PLXNA2, RUNX2, TSKU, ARAP3, ACSL1, APLN, ANKFY1, GSDMC, MCTP2, ADRA2B, PDIK1L, COL23A1, MPZL2, WNT11, SLC30A10, DLK2, ITGA2, SLC1A4, CHN2, PDE10A, GALNT17, UBE2U, PHYHIPL, CLDN9, ITGB8, SLC9C1, CDCA7, IRX6, SLC1A3, FGF5, RFTN1, ART4, ANKRD29, DBI, PAG1, ALAD, GLI3, SBK1, KCNA4, PPFIBP1, SEC14L5, EMILIN2, SLC36A1, DUSP29, ZBTB38, CDS1, SKOR1, PDE1A, GCNT2, TMEM140, CHST9, GCSAM, BCL11A, PLA2G4F, IRX3, PXYLP1, SLC2A1, SFRP4, XIRP2, RGS13, C3orf52, H1-0, SCN1A, SNX18, DOP1B, C20orf202, C5orf47, TMEM247, NINJ2, GABRA4, IL24, SLX9, RPUSD4, KCNIP1, LINGO4, GCNT4, H2BC5, AWAT1, ENOX1, KCNJ8, ARL4A, COL15A1, ANKRD33B, FER1L6, LRRTM4, CD5L, RPL3L, WNT9A, ATRNL1, ACTA1, CFAP126, GRM1, GNG12, POR, HMGCS2, SEMA3G, FBN2, GUCA1C, HOOK2, NOTUM, LRRC2, PFKFB2, DGKG, ADGRL3, FGF13, BDNF, COBLL1, TOR4A, IRX1, CDCA2, FGF18, HPR, SLC44A1, OTUD1, PDGFD, GLUL, DGAT2L6, ABCC9, TPRN, MFHAS1, SVOP, ITGA9, ALDH1L1, DAAM2, ASB12, ERICH5, PDK4, LSMEM2, MPZL3, RGS21, NAV1, IRX2, FRMD7, LCLAT1, PRXL2C, SEMA5B, AHNAK, KBTBD12, TAS1R1, DPP4, PTPRD, KIFC3, LRRC52, MID2, MYL2, ANXA4, TNNT1, CFAP61, NRP1, SMTNL2, FAM110D, AAK1, CDIN1, PRDM16, IDH2, HEXB, TCAF1, OSGIN1, C1QL1, THRB, SCUBE3, TMEM71, GADD45A, LAMA4, ABRACL, ABHD18
